Paper: PMC8015801
Gene lists read by software from the paper's tables and supplementary files (Rummagene). Names were converted to human gene symbols, whatever the organism studied; row order is not kept.

Column: fimmu-12-649551.nxml--Gene_name
Caption: cDNA per 12 μl reactions. The primer sequences used in RT-PCR are described in **Table 1**  Primers sequences of hub genes and internal reference genesTSPAN1TMPRSS4CTSESDR16C5GAPDH
Genes (5): TMPRSS4, GAPDH, SDR16C5, TSPAN1, CTSE
